Paper: PMC3823239
Gene lists read by software from the paper's tables and supplementary files (Rummagene). Names were converted to human gene symbols, whatever the organism studied; row order is not kept.

Column: v1.xml-Table_1-Gene
Genes (8): TNFAIP3, HLA-C, ITGAV, TRAF1, PTPN22, TNFRSF1B, STAT4, PADI4
